Paper: PMC11594476
Gene lists read by software from the paper's tables and supplementary files (Rummagene). Names were converted to human gene symbols, whatever the organism studied; row order is not kept.

Column: genes-15-01361.nxml-Table_1-Protein
Genes (10): METTL14 YTHDF2 YTHDC2 YTHDF3 ALKBH5 YTHDF1 YTHDC1 FTO WTAP METTL3

Column: genes-15-01361.nxml-Table_3-Protein_Name
Genes (7): YTHDF1 YTHDC2 YTHDF2 ALKBH5 YTHDC1 YTHDF3 FTO
